Gene lists read by software from the paper's tables and supplementary files (Rummagene). Names were converted to human gene symbols, whatever the organism studied; row order is not kept.

Genes (1444): A2ML1, ABCA12, ABCA13, ABCA6, ABCA8, ABCC5, ABHD5, ABI3BP, ABLIM1, ABLIM3, ABTB3, ACACB, ACADM, ACKR3, ACOX1, ACOX2, ACOX3, ACP1, ACP3, ACTA2, ACTG2, ACTL6A, ACVR1C, ADA, ADA2, ADAM12, ADAMDEC1, ADAMTS12, ADAMTS2, ADAMTSL1, ADAMTSL3, ADGRD1, ADGRE2, ADGRF1, ADGRG6, ADH1B, ADH7, ADIRF, AFDN, AFF3, AGFG2, AGMAT, AGO2, AGR3, AGTR1, AHNAK, AIF1L, AIM2, AKAP12, AKR1C1, ALCAM, ALDH3A1, ALDH9A1, ALOX12, ALOX12B, ANGPT2, ANGPTL1, ANK2, ANKRD22, ANKRD35, ANKRD37, ANLN, ANO1, ANOS1, ANP32E, ANPEP, ANXA1, ANXA2, ANXA3, ANXA9, AOC3, APMAP, APOBEC3B, APOC1, APOD, APOE, APOL1, AQP9, AR, ARG1, ARHGAP27, ARHGAP32, ARHGAP6, ARK2N, ARLN, ARMC8, ARPC1B, ASB5, ASPA, ASPM, ASPN, ASPRV1, ASXL1, ATAD2, ATF3, ATG9B, ATOSA, ATP13A3, ATP13A4, ATP13A5, ATP1A1, ATP1A2, ATP1B1, ATP1B2, ATP1B3, ATP1B4, ATP2A2, ATP2B1, ATP2B2, ATP2B3, ATP2B4, ATP2C1, ATP2C2, ATP4A, ATP5F1A, ATP5F1B, ATP5MC3, ATP5ME, ATP5MG, ATP5PB, ATP5PF, ATP5PO, ATP6V0A4, ATP6V1C1, ATP6V1C2, ATP6V1D, AURKA, AURKB, AZGP1, B2M, B3GALT6, BAMBI, BASP1, BBIP1, BBOX1, BCAT1, BCHE, BCL2A1, BCL2L11, BCL2L15, BDH2, BEX4, BGN, BHMT2, BICD1, BICDL2, BID, BIRC5, BLM, BLNK, BMP7, BOC, BPIFB1, BPIFB2, BRMS1L, BSPRY, BST2, BTC, BUB1, C16orf89, C16orf95, C19orf33, C1QB, C1QTNF7, C1orf116, C1orf21, C3orf52, C3orf70, C4orf46, C5AR1, C6orf132, C6orf58, C6orf62, C7, C8orf88, CAB39L, CACNB2, CALB1, CALHM6, CALML5, CALU, CAMK2N1, CAPN14, CAPN5, CAPN6, CAPNS2, CARD18, CASQ2, CAST, CAVIN2, CBX3, CCBE1, CCDC190, CCDC71L, CCDC88A, CCDC9B, CCL18, CCL2, CCL20, CCL4, CCL8, CCN4, CCN5, CCN6, CCNA2, CCNE2, CCNG1, CCNG2, CCR1, CD14, CD163, CD207, CD24, CD300A, CD300LF, CD38, CD84, CD86, CDA, CDC20, CDC25B, CDC6, CDCA3, CDCA5, CDH11, CDH19, CDH3, CDK1, CDKL5, CDKN2AIP, CDKN2B, CDKN3, CDS1, CEACAM1, CEACAM5, CEACAM6, CEACAM7, CEBPB, CECR2, CEMIP, CENPF, CENPI, CENPM, CENPN, CENPW, CEP126, CEP19, CEP55, CES2, CFAP251, CFD, CFH, CFL2, CH25H, CHAC1, CHEK1, CHI3L1, CHPF2, CHRDL1, CHRM3, CHST1, CHST11, CHST2, CIBAR1, CILP, CIMAP2, CITED2, CKS1B, CLC, CLCA4, CLDN1, CLDN10, CLDN11, CLEC4E, CLEC7A, CLGN, CLIC3, CLIC4, CLU, CMA1, CMPK2, CMSS1, CNFN, CNKSR3, CNN1, CNTN4, COBL, COBLL1, COL10A1, COL11A1, COL12A1, COL14A1, COL1A1, COL1A2, COL27A1, COL28A1, COL3A1, COL4A1, COL4A2, COL5A1, COL5A2, COL6A3, COL7A1, COL8A1, COMMD2, CORO1A, COTL1, COXFA4L3, CPE, CPEB3, CPED1, CPXM1, CRABP2, CRACDL, CRCT1, CRISP2, CRISP3, CRNN, CRYBG2, CRYL1, CSGALNACT1, CSRP1, CST1, CST4, CST6, CSTB, CTHRC1, CTLA4, CTSB, CTSC, CTSK, CTSL, CTSZ, CTTN, CTTNBP2, CUL4B, CWH43, CXCL1, CXCL10, CXCL11, CXCL12, CXCL13, CXCL16, CXCL17, CXCL2, CXCL3, CXCL5, CXCL6, CXCL8, CXCL9, CXCR2, CYBA, CYBB, CYBRD1, CYP24A1, CYP27B1, CYP27C1, CYP2C18, CYP2C9, CYP2E1, CYP2J2, CYP3A5, CYP4B1, CYP4F3, CYRIA, CYSRT1, CYTIP, DAAM2, DAPL1, DAPP1, DCBLD1, DCLK1, DDAH1, DDHD1, DDX39A, DENND2C, DEPDC1, DEPTOR, DES, DHFR, DHRS1, DHRS2, DHRS9, DIO2, DIXDC1, DLG2, DLGAP5, DLX1, DLX2, DLX4, DLX6, DMAC2, DMAC2L, DMD, DNAH14, DNAH17, DNALI1, DOCK9, DOK3, DOP1B, DPT, DPYSL3, DRC11, DRC9, DSC2, DSCC1, DSG1, DSTN, DTL, DTNA, DTX3L, DUOX1, DUSP2, DUSP5, DUSP6, DYNLT3, E2F3, E2F7, ECHDC2, ECM1, ECRG4, ECT2, EDN3, EEF1A1, EGFL6, EGR1, EGR3, EHD3, EHF, EIF3F, EIF4E3, EIF5A, EIF5A2, ELAVL2, ELOVL4, ELOVL6, EMCN, EME2, EMILIN2, EML4, EMP1, ENAH, ENDOU, ENPEP, ENTPD5, ENTREP1, EPB41L3, EPB41L4A, EPCAM, EPHB1, EPHX2, EPHX3, EPPK1, EPS8L1, EPS8L2, EPSTI1, ERBB3, EREG, ERF, ERO1A, ESCO2, ESM1, ESPL1, ESRRG, ETFDH, ETS1, EVPL, EXO1, EXPH5, EXT1, F2RL2, FABP6, FAM107A, FAM111B, FAM135A, FAM13C, FAM149A, FAM221A, FAM3B, FAM3D, FANCI, FAP, FAR1, FAXDC2, FBN2, FBXL16, FBXO3, FCER1A, FCER1G, FCGR2A, FCGR3B, FCHO2, FCN1, FCRL5, FGD4, FHL1, FIBIN, FIGN, FILIP1, FKBP11, FLG, FLT1, FMNL2, FMO2, FNDC1, FOLR1, FOS, FOSB, FOSL1, FOXE1, FOXM1, FPR1, FPR3, FRMD4B, FRY, FSCN1, FST, FUS, FUT3, FUT6, FXR1, FXYD1, FYB1, FYCO1, FZD2, G0S2, GAB1, GABRP, GAL, GALNS, GALNT12, GALNT2, GAP43, GATM, GBP1, GBP5, GBP6, GCHFR, GCLM, GCNT3, GDPD3, GFM1, GFRA1, GGT6, GGTA1, GINS1, GINS2, GIPC2, GKAP1, GKN1, GLIPR1, GLRX, GLTP, GMDS, GMPS, GNAQ, GNG11, GNG7, GNLY, GNS, GOLIM4, GP2, GPAT3, GPD1L, GPM6A, GPNMB, GPR158, GPR183, GPR27, GPRASP1, GPT2, GPX3, GPX7, GRAMD1C, GRB10, GREM1, GREM2, GRHL1, GRHL3, GRP, GRPEL2, GSDME, GSTM5, GTSE1, GTSF1, GULP1, GYS2, GZMB, H1-10, H2BC5, HAS3, HAVCR2, HCK, HELLS, HEY1, HIF3A, HIGD1A, HILPDA, HLF, HMGA2, HMGB3, HMGCS2, HMGN5, HOMER3, HOPX, HOXA10, HOXB7, HOXC10, HOXD10, HOXD11, HPGD, HPSE, HS3ST6, HSDL2, HSP90AA1, HSP90AB1, HSPA13, HSPB8, HSPD1, HSPH1, IBSP, ICAM1, ID4, IDO1, IFI27, IFI30, IFI35, IFI44, IFI44L, IFI6, IFIT1, IFIT3, IGF2BP2, IGF2BP3, IGFBP3, IGFL1, IGLL5, IGSF10, IGSF6, IKBIP, IKZF2, IL11, IL13RA2, IL17D, IL18, IL1B, IL1RAP, IL1RN, IL21R, IL24, IL27RA, IL32, IL33, IL36A, IL36G, IL6, IL7R, INHBA, INHBB, IRAG1, IRF1, IRF6, ISG15, ITCH, ITGA1, ITGA9, ITGAX, ITGB2, ITGB4, ITIH5, ITM2A, ITPR2, IVL, JAK3, JAM2, JPH1, JUN, KALRN, KANK1, KANK2, KAT2B, KATNBL1, KCNAB1, KCNB1, KCNK3, KCNMA1, KCNS3, KCTD6, KHDC1L, KIAA0232, KIF14, KIF18A, KIF18B, KIF20A, KIF23, KIF26B, KIF2C, KIF4A, KLB, KLF8, KLHDC7B, KLHL6, KLHL7, KLK11, KLK12, KLK13, KMO, KNL1, KRCC1, KRT10, KRT13, KRT14, KRT16, KRT17, KRT23, KRT24, KRT4, KRT75, KRT78, KRT8, KRTAP3-2, KRTDAP, KYNU, LAGE3, LAIR2, LAMB3, LAMB4, LAMC2, LAMP3, LAPTM4B, LAPTM5, LARP6, LCN2, LDB3, LEMD1, LGALS1, LGALS3BP, LGI1, LGR4, LHX2, LIFR, LILRB2, LIMCH1, LIMK1, LIPF, LIPG, LIPH, LMO3, LMO7, LMOD1, LNX1, LOC100507221, LONRF2, LOX, LOXL1, LOXL2, LPCAT1, LPIN1, LPL, LRP12, LRP8, LRRC15, LRRC8D, LRRFIP2, LRRK2, LSG1, LTO1, LUM, LY6E, LY6K, LY96, LYN, LYNX1, LYPD3, LYVE1, MAB21L2, MAB21L3, MAB21L4, MAGEA1, MAGEA11, MAGEA12, MAGEA2B, MAGEA4, MAGEA6, MAGEA9B, MAGI3, MAL, MAL2, MALL, MAMDC2, MAML3, MAOA, MAOB, MAP3K9, MARCKSL1, MBD2, MCM10, MCM2, MCM4, MCM5, MCM7, ME1, MECOM, MELK, MELTF, MEOX2, MEST, MET, MFAP2, MFAP4, MFHAS1, MGLL, MGST2, MICB, MICU3, MINDY1, MINPP1, MKI67, MLF1, MLIP, MLLT11, MMD, MME, MMEL1, MMP1, MMP10, MMP11, MMP12, MMP13, MMP19, MMP2, MMP3, MMP7, MMP9, MMRN1, MND1, MNDA, MPP7, MPZL2, MPZL3, MRGBP, MRPL47, MRPS12, MSI2, MSMB, MSR1, MSRB3, MT1M, MTFR2, MTHFD2, MTMR10, MTURN, MUC1, MUC15, MUC20, MUC5B, MUC7, MUCL1, MUCL3, MXD1, MYH11, MYL9, MYLK, MYO10, MYO1B, MYO5A, MYO5B, MYO5C, MYO6, MYOC, MYOCD, MYOT, MYRIP, MYZAP, MZB1, NAV1, NBEA, NCAM1, NCBP2, NCEH1, NCF2, NDE1, NDFIP2, NDNF, NEB, NEBL, NEFL, NEGR1, NEK2, NEK6, NELL2, NETO2, NEXMIF, NEXN, NFASC, NFIA, NHLH2, NIBAN2, NICOL1, NKAIN2, NMB, NME5, NMRK1, NMU, NOCT, NOLC1, NOSTRIN, NOX4, NPEPPS, NPY1R, NQO1, NR3C2, NREP, NRG1, NRIP3, NRXN1, NTN4, NTRK3, NTS, NUCB2, NUF2, NUSAP1, OASL, OCLN, ODC1, OGN, OLFML2B, OLR1, ORC6, OSBPL10, OSM, OSMR, P2RY14, P3H1, P3H4, PABPC1L, PADI1, PAG1, PAIP2B, PAK2, PANX1, PAQR5, PAQR8, PARD6B, PARP12, PARP14, PARP9, PAX5, PAX9, PBX1, PCDH17, PCOLCE, PCP4, PDE1A, PDE1C, PDE4B, PDE5A, PDE7A, PDIA4, PDK4, PDPN, PDZD2, PDZRN3, PDZRN4, PEG3, PFN2, PGF, PGM2L1, PGM5, PHACTR2, PHACTR4, PHC3, PHLDA1, PHYHD1, PI15, PID1, PIGN, PIGR, PIGX, PIK3AP1, PIK3C2G, PITPNM3, PITX2, PKIB, PLA2G7, PLAC8, PLAC9, PLAG1, PLAU, PLAUR, PLBD1, PLCB4, PLD3, PLEK, PLEKHA6, PLEKHA7, PLEKHG4B, PLEKHH2, PLLP, PLN, PLOD1, PLP1, PLPP4, PLS1, PLTP, PLXNA1, PLXNC1, PMEPA1, PMM1, PNKD, PNPT1, POLQ, POLR3K, POPDC2, POPDC3, POSTN, POU2AF1, PPFIA1, PPID, PPL, PPM1L, PPP1R12B, PPP1R14C, PPP1R3B, PPP1R3C, PPP1R9A, PRAME, PRDM16, PRELP, PRIMA1, PRKAA2, PRKAR2B, PROM1, PRR11, PRR15L, PRSS2, PRSS21, PRSS27, PRSS3, PRUNE2, PSCA, PSMB2, PSMB8, PSMB9, PTCHD1, PTGFRN, PTGIS, PTGR1, PTGS1, PTGS2, PTH2R, PTHLH, PTK6, PTN, PTP4A3, PXDN, PXYLP1, RAB11A, RAB11FIP1, RAB25, RAB27B, RAB31, RAB9B, RAD51AP1, RAI14, RALGPS1, RANBP1, RANBP9, RAP1A, RARRES1, RASAL1, RASAL2, RASEF, RASGEF1B, RBFOX3, RBM20, RBM24, RBM47, RBP1, RBP7, RBPMS, RBPMS2, RCAN2, RDH10, RDH12, RECK, REEP1, RERG, RERGL, RFC4, RGN, RGS1, RGS16, RHBDL2, RHCG, RIOK3, RLIG1, RMND5A, RNASE4, RNASE7, RNASEH2A, RNF125, RNF141, RNF150, RNF180, RNFT2, ROR1, RPL15, RPL39L, RRAGD, RRM2, RSAD2, RSPO2, RSRC1, RTP4, RUBCNL, RUNDC3B, RUNX2, RUNX3, RUVBL1, RYR2, S100A14, S100A7, S100A7A, S100P, SAMD5, SAMD9, SAMSN1, SAP18, SASH1, SBSN, SCARA5, SCEL, SCG5, SCGB1D2, SCGB2A1, SCGB2A2, SCGB3A1, SCIN, SCN7A, SCNN1A, SCNN1B, SCNN1G, SDF2L1, SDF4, SDK1, SEL1L3, SELE, SELL, SERPINA1, SERPINB1, SERPINB11, SERPINB13, SERPINB2, SERPINB3, SERPINB4, SERPINB6, SERPINE1, SERPINH1, SESN3, SFRP1, SFRP4, SFTA2, SGK1, SGO2, SH3BGR, SH3BGRL2, SH3D19, SH3GL3, SH3PXD2B, SH3RF2, SHCBP1, SHISA2, SHOX2, SHROOM3, SIK1, SIM2, SINHCAF, SIX1, SIX4, SLAMF7, SLAMF8, SLC12A6, SLC16A1, SLC16A10, SLC16A6, SLC16A7, SLC16A9, SLC1A4, SLC20A1, SLC24A3, SLC25A32, SLC25A37, SLC26A2, SLC27A6, SLC2A1, SLC2A3, SLC38A5, SLC38A6, SLC39A14, SLC44A3, SLC44A5, SLC4A4, SLC6A1, SLC6A14, SLC6A4, SLC7A2, SLC7A7, SLCO1B3, SLIT2, SLITRK3, SLK, SLMAP, SLURP1, SMAD9, SMAGP, SMIM5, SMTN, SMYD3, SNAI2, SNAPC1, SNX10, SNX16, SNX24, SNX5, SNX9, SOAT1, SOCS1, SOCS3, SORBS1, SORBS2, SORT1, SOST, SOX4, SOX6, SP110, SPAG16, SPAG17, SPAG5, SPARC, SPATA18, SPC25, SPINK5, SPINK7, SPNS2, SPP1, SPRR2G, SPRR3, SPTLC1, SRGN, SRPX, SSBP2, SSTR1, ST6GALNAC1, STAT1, STATH, STC1, STC2, STEAP1B, STIL, STK17A, STK17B, STK39, STN1, STRADB, STX19, STXBP5, STXBP6, STYK1, SUCLG2, SUGT1, SULF1, SULT2B1, SUN1, SVIP, SYNM, SYNPO2, SYNPO2L, SYTL4, SYTL5, TAF1A, TAFA5, TAP1, TAPBP, TCEAL2, TCF21, TCHH, TCN1, TCP11L2, TDO2, TEAD4, TENM2, TENT5B, TENT5C, TF, TFAP2B, TFEC, TFF1, TFF2, TFF3, TFRC, TGFB1, TGFBI, TGFBR3, TGIF2, TGM1, TGM3, THBS1, THBS2, THEMIS2, THRB, THSD4, THY1, TIAM1, TIMP1, TJP1, TJP3, TK1, TLR2, TLR3, TLR8, TMEFF2, TMEM100, TMEM108, TMEM132A, TMEM163, TMEM178A, TMEM184A, TMEM184B, TMEM185B, TMEM200A, TMEM238L, TMEM35A, TMEM40, TMEM45A, TMEM45B, TMEM79, TMEM80, TMOD1, TMOD3, TMPRSS11B, TMPRSS11D, TMPRSS11E, TNC, TNFAIP3, TNFAIP6, TNFRSF11A, TNS4, TOP2A, TOPBP1, TOX3, TP53I3, TP53INP2, TP63, TPM1, TPM2, TPR, TPRG1, TPX2, TRA2B, TREM1, TREM2, TRIM16, TRIM2, TRIP10, TRIP13, TRNP1, TROAP, TRPC1, TSPAN6, TSPAN8, TTC22, TTC39A, TTC9, TTK, TTLL7, TXNL1, TYMP, TYROBP, U2SURP, UACA, UBE2C, UBE2L6, UBE2S, UBE2T, UBL3, UBXN7, UCHL1, UCP2, UHRF1, UPK1A, USB1, USP46, USP53, USP6NL, VCAN, VIT, VNN1, VOPP1, VSIG10L, VSIG2, WARS1, WDHD1, WDR72, WIF1, WIPF1, WNK4, XAF1, XCL1, XCL2, XK, XKR4, YEATS2, YOD1, ZBED2, ZBTB16, ZBTB7C, ZC3H12D, ZDHHC13, ZDHHC20, ZDHHC21, ZFAND5, ZG16B, ZIC1, ZIC2, ZMAT1, ZNF101, ZNF114, ZNF185, ZNF281, ZNF365, ZNF415, ZNF426, ZNF431, ZNF469, ZNF471, ZNF536, ZNF555, ZNF57, ZNF662, ZNF677, ZNF823, ZNF844, ZSCAN18
Column: DataSheet4.csv--Gene

Genes (2245): A2M, A2ML1, A4GNT, AADAC, ABCA12, ABCA13, ABCA2, ABCA8, ABCC1, ABCC3, ABCC6, ABCD3, ABHD2, ABI3BP, ABLIM1, ABRACL, ABTB3, ACAA2, ACACB, ACADS, ACADSB, ACAT1, ACER2, ACKR1, ACKR3, ACO1, ACOT7, ACOX1, ACSL5, ACSM3, ACSS1, ACSS2, ACTA2, ACTG2, ACTL6A, ACY3, ADAM12, ADAM17, ADAM23, ADAM28, ADAM33, ADAMDEC1, ADAMTS1, ADAMTS12, ADAMTS2, ADAMTS8, ADAMTSL1, ADAMTSL3, ADCY3, ADCY5, ADCY6, ADGRD1, ADGRE5, ADGRF4, ADH1B, ADH1C, ADH7, ADM, ADORA2B, AFF3, AGAP1, AGR2, AGR3, AGRN, AGT, AGTRAP, AHCYL2, AHNAK2, AIM2, AJUBA, AK3, AKAP12, AKAP19, AKR1B1, AKR1C2, AKR7A3, AKR7L, ALAD, ALDH1A1, ALDH2, ALDH3B1, ALDH3B2, ALDH6A1, ALDOB, ALG3, ALKAL2, ALOXE3, ALPK3, ALYREF, AMIGO2, AMMECR1, AMTN, ANG, ANGPTL1, ANGPTL3, ANK2, ANKRD13B, ANKRD18B, ANKRD22, ANLN, ANO1, ANO5, ANO7, ANP32E, ANTXR1, ANXA1, ANXA10, ANXA2, ANXA3, ANXA8, ANXA8L1, ANXA9, AOC1, AOC3, AOX1, AP2M1, AP2S1, APLP1, APOA1, APOBEC1, APOBEC2, APOBEC3A, APOBEC3B, APOBEC3C, APOC1, APOD, APOE, APOLD1, AQP1, AQP3, AQP4, AQP5, ARFGEF3, ARHGAP11A, ARHGAP12, ARHGAP18, ARHGAP23, ARHGAP42, ARHGAP44, ARHGAP6, ARHGDIG, ARHGEF10L, ARHGEF19, ARHGEF37, ARHGEF38, ARHGEF4, ARL14, ARL4C, ARL4D, ARL6IP6, ARRB1, ARRDC4, ARSD, ARSI, ARSL, ARTN, ASAH2, ASAP1, ASB11, ASF1B, ASPA, ASPHD1, ASPM, ASPN, ATAD2, ATOH8, ATP13A4, ATP1A2, ATP1B1, ATP1B3, ATP2A3, ATP4A, ATP4B, ATP8A1, ATP8B1, AUNIP, AURKA, AURKB, AXIN2, AZGP1, B3GAT1, B3GNT3, B3GNT5, B3GNT6, B3GNT7, B4GALNT1, B4GALNT2, B4GALNT3, B4GALNT4, BACE2, BAMBI, BANF1, BASP1, BAZ1A, BCAS1, BCAT1, BCKDHB, BCL11B, BCL2A1, BCL2L12, BCL2L14, BCL2L15, BEND7, BEX1, BEX3, BGN, BHLHA15, BICD2, BIN1, BIRC3, BIRC5, BKGD, BLM, BMAL2, BMERB1, BMP1, BMP4, BMP7, BNC1, BNIP5, BOP1, BPIFB1, BRCA1, BRIP1, BRIX1, BSPRY, BST2, BTBD3, BTC, BTD, BTG2, BTNL8, BUB1, BUB1B, C11orf96, C13orf46, C16orf89, C1QA, C1QB, C1QC, C1QTNF12, C1QTNF6, C1orf115, C1orf116, C1orf210, C2CD4B, C2orf72, C3, C3orf18, C4BPB, C6, C6orf15, C7, C9orf152, CA12, CA13, CA2, CA4, CA8, CA9, CAB39L, CABLES1, CABYR, CACFD1, CACNA1H, CACNA2D2, CADM2, CADM3, CADPS2, CALCOCO1, CALML3, CALML5, CAPG, CAPN13, CAPN5, CAPN6, CAPN8, CAPN9, CAPNS2, CAPS, CARNS1, CARTPT, CASP1, CASP14, CASQ2, CAT, CAV2, CAVIN2, CBFB, CBLIF, CBX1, CBX2, CBX3, CBX7, CCDC186, CCDC190, CCDC68, CCDC69, CCKAR, CCKBR, CCL18, CCL20, CCL26, CCL28, CCL4L2, CCN2, CCN4, CCNA1, CCNA2, CCNB1, CCNB2, CCND1, CCNE1, CCNF, CCNG1, CCT2, CCT5, CD109, CD14, CD276, CD302, CD44, CD83, CD86, CD9, CDA, CDC20, CDC25B, CDC25C, CDC42BPA, CDC42EP5, CDC45, CDC6, CDC7, CDCA2, CDCA3, CDCA4, CDCA5, CDCA7, CDCA8, CDCP1, CDH11, CDH13, CDH17, CDH2, CDH24, CDH3, CDHR1, CDHR2, CDHR3, CDHR5, CDK1, CDK2, CDK2AP1, CDK4, CDK5R1, CDKN1C, CDKN2D, CDKN3, CDT1, CEACAM5, CEBPB, CEL, CELF2, CELSR1, CELSR2, CEMIP2, CENPA, CENPE, CENPF, CENPH, CENPI, CENPK, CENPM, CENPN, CENPU, CENPW, CEP19, CEP55, CERCAM, CERS3, CFAP251, CFD, CGAS, CGN, CGNL1, CHAD, CHAF1A, CHAF1B, CHDH, CHEK1, CHEK2, CHGA, CHI3L1, CHIA, CHKA, CHP1, CHPT1, CHRDL1, CHST1, CHST11, CHST15, CHST2, CHTF18, CIDEC, CILP, CIMAP1B, CIP2A, CITED2, CKAP2, CKAP2L, CKB, CKM, CKMT2, CKS1B, CKS2, CLCA2, CLCNKA, CLDN1, CLDN18, CLDN2, CLDN23, CLDN4, CLDN7, CLEC11A, CLEC2B, CLEC3B, CLEC7A, CLIC6, CLIP4, CLMB, CLMN, CLSPN, CLSTN1, CLU, CMBL, CMSS1, CMTM3, CMTM4, CNFN, CNGB1, CNN1, CNN2, CNTD1, CNTFR, COA6, COBL, COBLL1, COL10A1, COL11A1, COL12A1, COL14A1, COL17A1, COL1A1, COL1A2, COL27A1, COL2A1, COL3A1, COL4A1, COL5A1, COL5A2, COL5A3, COL6A3, COL7A1, COLGALT1, COPZ2, COXFA4L2, CPA2, CPA3, CPA4, CPEB3, CPED1, CPM, CPNE2, CPNE8, CPQ, CPXM1, CRABP2, CRACDL, CRACR2B, CRAT, CRCT1, CREB3L1, CRISPLD2, CRY2, CRYBG2, CRYL1, CSAG1, CSE1L, CSRNP1, CST1, CST3, CST6, CSTA, CSTB, CTAG2, CTH, CTHRC1, CTIF, CTSB, CTSC, CTSE, CTSG, CTSV, CTXND1, CXCL1, CXCL10, CXCL11, CXCL12, CXCL13, CXCL14, CXCL17, CXCL5, CXCL6, CXCL8, CXCL9, CYB5A, CYBRD1, CYFIP2, CYP1B1, CYP24A1, CYP26B1, CYP27A1, CYP27C1, CYP2C18, CYP2C8, CYP2C9, CYP3A5, CYP4B1, CYP4F11, CYP4F12, CYP4X1, CYRIB, CYSTM1, DAAM2, DAPK1, DAPL1, DAPP1, DBF4, DCAF15, DCBLD1, DDAH1, DDIAS, DDX39A, DEFB4A, DEGS2, DENND2C, DEPDC1, DEPDC1B, DEPP1, DEPTOR, DES, DGKA, DGKD, DGLUCY, DHCR7, DIP2B, DIXDC1, DKC1, DKK1, DLC1, DLGAP5, DLK2, DLX3, DLX5, DLX6, DMBT1, DMD, DMKN, DMRT2, DMRTA2, DNAH17, DNAJC22, DNALI1, DNER, DNMBP, DNMT1, DNMT3B, DOK4, DOP1B, DPT, DRAP1, DSC2, DSC3, DSCC1, DSG1, DSG3, DSP, DTL, DTYMK, DUOX2, DUOXA2, DUSP10, DUSP14, DUSP19, DUSP4, DUSP7, DUSP9, DVL3, E2F1, E2F2, E2F7, ECHDC2, ECI2, ECRG4, ECT2, EDNRB, EEF1AKMT4, EEPD1, EFCAB14, EFNA3, EFNB1, EFS, EGFL6, EGFR, EIF4A3, EIF4EBP1, EIF5A, ELAPOR1, ELN, ELOVL5, EME1, EN1, ENC1, ENO1, ENPP4, ENPP5, ENTPD8, ENTREP1, EPB41L1, EPB41L4B, EPHX2, EPHX3, EPOP, EPS8L3, ERBB3, ERCC6L, EREG, ERH, ERICH2, ERICH5, ERLN, ERN1, ERN2, ERO1B, ERVMER34-1, ESM1, ESPL1, ESPN, ESRRB, ESRRG, ETFDH, ETNPPL, ETV4, EVA1A, EVPL, EXO1, EXOSC5, EXT1, EZH2, EZR, F10, F11R, F12, F2RL3, FA2H, FABP3, FABP5, FADD, FADS1, FADS2, FAIM2, FAM107A, FAM107B, FAM110A, FAM110C, FAM110D, FAM111B, FAM149A, FAM171A1, FAM174B, FAM177B, FAM221A, FAM3B, FAM3D, FAM89A, FANCA, FANCE, FANCI, FAP, FAT2, FAXDC2, FBP1, FBP2, FBXO27, FBXO45, FCER1G, FCGBP, FCGR2A, FCGR3A, FCGRT, FEN1, FER1L6, FERMT1, FGA, FGB, FGD4, FGD6, FGF19, FGFBP1, FGFR3, FGFRL1, FGG, FGL2, FHL1, FHL5, FILIP1L, FJX1, FKBP5, FLNC, FLRT3, FMO5, FMOD, FN1, FN3K, FNDC1, FNDC10, FNDC3A, FNDC5, FNIP2, FOLR1, FOSL1, FOXA1, FOXA2, FOXA3, FOXC2, FOXD1, FOXE1, FOXF1, FOXL2, FOXM1, FOXN1, FOXN3, FOXP4, FOXQ1, FRMD1, FRMD6, FRY, FSCN1, FST, FSTL4, FUCA1, FUT4, FUT8, FUT9, FXYD4, FXYD5, FYCO1, FZD10, FZD2, FZD4, FZD5, FZD6, G0S2, G6PD, GAB2, GABRA3, GABRB3, GABRE, GADD45B, GAL3ST1, GAL3ST4, GALE, GALNT10, GALNT12, GALNT14, GALNT15, GALNT18, GALNT5, GALNT7, GAPDH, GAST, GATA4, GATA5, GATA6, GATM, GBA2, GBGT1, GBP1, GBP5, GBP6, GC, GCC2, GCKR, GCLM, GCNT1, GCNT2, GCNT3, GCNT4, GCOM1, GDF15, GFRA1, GGCT, GGH, GGT6, GHRL, GIMAP7, GINS1, GINS2, GINS3, GIPC2, GJA1, GJA3, GJB1, GJB2, GJB3, GJB4, GJB5, GJB6, GKN1, GKN2, GLI2, GLI3, GLTP, GLUL, GM2A, GMDS, GMPR, GMPS, GNA15, GNAQ, GNAZ, GNG7, GNGT1, GNLY, GNMT, GOLGA4, GOLGA7B, GOLM1, GOLT1A, GP2, GPA33, GPC1, GPD1L, GPER1, GPNMB, GPR153, GPR155, GPR15LG, GPR160, GPR176, GPR35, GPR87, GPRC5A, GPRC5B, GPRC5C, GPRIN1, GPRIN2, GPT, GPT2, GPX3, GPX7, GRAMD1B, GREM2, GRHL1, GRHL3, GRINA, GRIP2, GRK5, GSDMC, GSDME, GSN, GSTA1, GSTA2, GSTA3, GSTM5, GSTP1, GTSE1, GUCA1C, GUCA2B, GULP1, GYG2, GZMB, H1-10, H1-4, H2AC25, H2AC8, H2AX, H2AZ1, H2BC11, H2BC12, H2BC4, H2BC5, H2BC8, H2BC9, H3C10, H4C8, H4C9, HABP2, HAP1, HAPLN3, HAS3, HASPIN, HBA2, HBB, HCAR2, HCK, HDC, HDGF, HELLS, HEPACAM2, HEPH, HEPHL1, HERPUD1, HES2, HES4, HEY1, HGD, HHLA2, HID1, HIF1A, HIF3A, HIPK2, HJURP, HMCES, HMCN2, HMGA1, HMGB2, HMGB3, HMGCS2, HMGN5, HMMR, HNF1A, HNF1B, HNF4A, HNF4G, HNMT, HOMER2, HOMER3, HORMAD1, HOXA1, HOXB7, HOXC10, HOXC13, HOXC8, HOXC9, HOXD10, HOXD11, HOXD13, HOXD9, HPGD, HPN, HR, HRAS, HRH2, HROB, HS3ST3A1, HS6ST1, HS6ST2, HSPA1A, HSPA1B, HSPB1, HSPB6, HSPB7, HTRA3, HYAL1, ICA1, ICAM1, ID4, IDH2, IDO1, IER5, IER5L, IFFO2, IFI16, IFI27, IFI27L2, IFI44, IFI6, IFIT1, IFIT2, IFIT3, IFITM1, IFITM3, IGF2BP2, IGF2BP3, IGFALS, IGFBP2, IGFBP3, IGFBP5, IGFL1, IGFL3, IGIP, IGSF3, IGSF9, IHH, IKBIP, IL11, IL12RB2, IL1A, IL1RAP, IL1RN, IL20RB, IL27RA, IL33, IL36G, IL36RN, IL4I1, ILDR1, ILF2, INCENP, INHBA, INKA1, INMT, INPP5A, INPP5J, INSR, IQANK1, IQGAP2, IQGAP3, IRAG1, IRF6, IRX3, IRX4, ISG15, ISL1, ISLR, ITGA2, ITGA3, ITGA7, ITGA8, ITGA9, ITGB4, ITGB6, ITGB8, ITIH5, ITLN1, ITM2A, ITPKA, IVD, IVL, IYD, JADE1, JAG1, JAG2, JAM2, JAM3, JCHAIN, JPT1, JUP, KALRN, KANK2, KAT2B, KAZALD1, KBTBD11, KBTBD12, KCNA5, KCND3, KCNE2, KCNJ11, KCNJ16, KCNK15, KCNK2, KCNK3, KCNK5, KCNMB1, KCNQ1, KCNS3, KCTD1, KIAA0232, KIAA0513, KIAA0930, KIAA1549L, KIAA1958, KIF11, KIF12, KIF13B, KIF14, KIF15, KIF18A, KIF18B, KIF20A, KIF20B, KIF22, KIF23, KIF2C, KIF3C, KIF4A, KIFC1, KIRREL1, KIT, KL, KLC3, KLF15, KLF2, KLF5, KLF9, KLHDC7A, KLHDC7B, KLK10, KLK5, KLK6, KLK7, KLK8, KLRG2, KNL1, KNTC1, KPNA2, KREMEN2, KRT1, KRT10, KRT13, KRT14, KRT15, KRT16, KRT17, KRT20, KRT23, KRT31, KRT5, KRT6A, KRT6B, KRT6C, KRT75, KRT8, KRT80, KRTDAP, KYNU, LAD1, LAMA2, LAMA3, LAMB2, LAMB3, LAMC2, LAMP3, LAPTM4B, LAPTM5, LARGE1, LARGE2, LCE3D, LCE3E, LDB3, LDHA, LDHD, LDLRAD3, LEF1, LEPR, LFNG, LGALS1, LGALS2, LGALS4, LGALS7, LGALS7B, LGR4, LHFPL7, LHX2, LIFR, LIG1, LIMK1, LIPF, LIPH, LLGL2, LMNB1, LMNB2, LMOD1, LMTK1, LONRF2, LONRF3, LOX, LOXL2, LPAR3, LPAR6, LPIN2, LRFN4, LRG1, LRIG1, LRP12, LRP8, LRRC15, LRRC26, LRRC31, LRRC66, LSG1, LTB4R, LTBP4, LTF, LTO1, LUM, LY6D, LY6E, LY6G6C, LY6K, LYLDT1, LYPD3, LYPD5, LYVE1, LYZ, LZTS3, MAD2L1, MAD2L2, MAF, MAFB, MAGEA1, MAGEA11, MAGEA3, MAGEA4, MAGEA6, MAGI1, MAGI3, MAL, MAMDC2, MAOA, MAOB, MAP7D2, MAPK12, MAPK6, MARVELD1, MASTL, MATCAP2, MCC, MCM10, MCM2, MCM3, MCM4, MCM5, MCM6, MCM7, MCUB, MDFI, MDK, ME3, MECOM, MED30, MEDAG, MELK, MELTF, MEST, MEX3A, MFAP2, MFAP4, MFAP5, MFSD2A, MGAT3, MGAT4A, MGLL, MGME1, MICB, MINDY1, MIS18A, MISP3, MITF, MKI67, MLF1, MLLT11, MLPH, MMP1, MMP10, MMP11, MMP12, MMP13, MMP14, MMP15, MMP3, MMP7, MMP9, MMRN1, MPC1, MREG, MRGBP, MRPL21, MRPL36, MRPL47, MS4A8, MSANTD3, MSC, MSLN, MSMB, MSN, MST1R, MT-CO1, MT-CO3, MT-CYB, MT-ND1, MT-ND3, MT-ND5, MT-ND6, MT1A, MT1E, MT1F, MT1G, MT1H, MT1M, MTARC2, MTERF3, MTFR2, MTHFD1L, MTHFR, MTSS1, MTURN, MTUS1, MUC1, MUC13, MUC17, MUC5AC, MUC5B, MUC6, MUCL3, MYBL2, MYH10, MYH11, MYMX, MYO15B, MYO1A, MYO1B, MYO5A, MYO5B, MYO5C, MYO7B, MYOC, MYOCD, MYOM1, MYORG, MYRF, MYRIP, MYZAP, MZT1, NAA20, NACC2, NAV1, NBPF12, NCAM1, NCAPD2, NCAPG, NCAPG2, NCAPH, NCBP2AS2, NCCRP1, NCF2, NCMAP, NDC80, NDE1, NDNF, NDRG1, NDRG2, NDRG4, NECTIN1, NECTIN3, NECTIN4, NEDD1, NEDD4L, NEFL, NEGR1, NEIL3, NEK2, NELL2, NETO2, NEXN, NFATC2, NIPAL4, NKD2, NKX6-2, NMB, NME1, NOD2, NOSTRIN, NOTCH1, NOTCH3, NPDC1, NPL, NPM3, NPR1, NPW, NPY, NR0B2, NR2F2, NR3C2, NR4A3, NRARP, NRM, NRTN, NTN1, NTN4, NTRK2, NTS, NUAK2, NUCB2, NUDT1, NUDT11, NUF2, NUP107, NUP155, NXPH4, OAS2, OAS3, OCLN, ODAM, ODC1, OGN, OLFM2, OLFM4, OLFML2B, OLR1, ONECUT3, ORC1, ORC6, ORM1, ORM2, OSBPL7, OSMR, OTX1, P2RY1, P2RY14, P2RY6, P3H1, P4HTM, PACC1, PADI3, PAFAH1B3, PAFAH2, PAICS, PAIP2B, PAK6, PALM3, PANX2, PAQR4, PAQR8, PARD3B, PARD6G, PARM1, PAX9, PBK, PBLD, PBXIP1, PCCA, PCDH1, PCLAF, PCNA, PCP4, PCSK9, PDCD4, PDE2A, PDE5A, PDGFD, PDGFRA, PDGFRB, PDIA2, PDILT, PDK4, PDLIM4, PDPN, PDX1, PEBP4, PECAM1, PEDS1, PELI2, PERP, PFDN2, PFDN4, PFN2, PGA3, PGA4, PGA5, PGAP6, PGC, PGCKA1, PGD, PGF, PGLYRP3, PGLYRP4, PGM5, PGPEP1, PHACTR2, PHETA1, PHGR1, PHLDA2, PHLDA3, PHYH, PHYHD1, PI16, PI3, PID1, PIERCE2, PIGR, PIGX, PIK3C2G, PIMREG, PIP5K1B, PITX1, PITX2, PKDCC, PKIB, PKM, PKMYT1, PKP1, PKP3, PLA2G10, PLA2G1B, PLA2G2A, PLA2G4E, PLA2G7, PLAAT3, PLAC8, PLAC9, PLAU, PLAUR, PLCB4, PLCD3, PLCE1, PLCH2, PLCXD3, PLEK2, PLEKHA6, PLEKHA7, PLEKHB1, PLEKHG4, PLEKHG5, PLEKHH1, PLIN4, PLIN5, PLK1, PLK2, PLK4, PLLP, PLN, PLP1, PLP2, PLPP3, PLS1, PLS3, PLXNA1, PMAIP1, PMEPA1, PML, PNLIPRP2, PNPLA7, PODN, PODNL1, POLD1, POLE2, POLQ, POMC, POP7, POSTN, POU5F1, PPARG, PPARGC1A, PPFIA1, PPFIBP2, PPIA, PPL, PPM1H, PPP1R12B, PPP1R13L, PPP1R14B, PPP1R14C, PPP1R16B, PPP1R18, PPP1R1A, PPP1R1B, PPP1R36, PPP1R3B, PPP1R3C, PPP1R9A, PPP2R2C, PPT1, PRAME, PRDM16, PRELP, PRICKLE3, PRKAA2, PRKAB1, PRKACB, PRKAR2B, PRKCA, PRKDC, PRKX, PRLR, PRMT1, PRNP, PROM1, PRR11, PRR15, PRR15L, PRR5L, PRR7, PRRG4, PRRT1B, PRRX1, PRRX2, PRSS1, PRSS2, PRSS21, PRSS3, PRSS8, PRUNE2, PRXL2A, PSAPL1, PSAT1, PSCA, PSMB2, PSMB3, PSMB9, PSMD11, PSMD2, PSMD3, PSMG3, PTDSS1, PTGDR2, PTGER2, PTGER3, PTGES, PTGFRN, PTGIS, PTHLH, PTK7, PTMS, PTPN12, PTPN13, PTPN21, PTPRB, PTPRH, PTPRJ, PTPRM, PTPRN2, PTTG1, PUS7, PXDN, PYCARD, PYGL, QRFPR, QSOX1, RAB11FIP1, RAB11FIP2, RAB17, RAB20, RAB27A, RAB27B, RAB31, RAB34, RAB38, RAC2, RACGAP1, RAD51, RAD51AP1, RAD54L, RAET1L, RAI14, RAI2, RALGAPA2, RALGPS1, RAMP1, RAN, RANBP1, RANBP3L, RAP1GAP, RAP1GAP2, RAP2B, RARG, RASEF, RASSF3, RASSF6, RBL1, RBM47, RBP1, RBPMS, RBPMS2, RCAN2, RCC1, RCC2, RCN3, RDH12, RECQL4, REEP1, REEP4, REG1A, REG3A, REG4, REPS2, RERE, RETREG1, RETSAT, RFC2, RFC3, RFC4, RFC5, RFK, RFLNA, RFWD3, RGL3, RGMB, RGN, RGS1, RGS19, RGS2, RGS20, RGS5, RHBDF2, RHCG, RHNO1, RHOBTB1, RHOD, RHOU, RHOV, RHPN2, RIMS4, RMI2, RNASE1, RNASE10, RNASE7, RNF128, RNF168, ROR1, RORC, RPH3AL, RPL22L1, RPL39L, RPRM, RPS6KA2, RRM2, RSAD2, RTKN, RTN4R, RUNX1, RUNX2, RUNX3, RUVBL1, RYR1, S100A10, S100A11, S100A12, S100A14, S100A16, S100A2, S100A3, S100A7, S100A7A, S100A8, S100A9, S100P, S1PR1, S1PR5, SAA1, SAC3D1, SACK1A, SACK1B, SACK1C, SACK1D, SACK1E, SACK1H, SAMD5, SAMD9, SAPCD2, SASH1, SATB1, SBSN, SBSPON, SCARA5, SCD, SCEL, SCGB2A1, SCGN, SCN7A, SCNN1A, SCNN1B, SCNN1G, SCTR, SCUBE1, SCUBE2, SDC1, SDK1, SDK2, SDR9C7, SDS, SECISBP2L, SEL1L3, SELENBP1, SELENOP, SEM1, SEMA3B, SEMA3E, SEMA3G, SEMA4A, SEMA4B, SEMA4G, SERPINA1, SERPINA4, SERPINA5, SERPINB13, SERPINB2, SERPINB3, SERPINB4, SERPINB5, SERPINB7, SERPINB9, SERPINE1, SERPINE2, SERPINH1, SESN1, SESN3, SF3B4, SFN, SFRP2, SFRP4, SFTA2, SGCA, SGK2, SGMS2, SGO2, SH2D2A, SH2D5, SH3BGRL, SH3BGRL2, SH3BP1, SH3GL2, SH3RF1, SHC2, SHCBP1, SHH, SHISA2, SHISA3, SHROOM3, SIAE, SIDT2, SIGLEC11, SIK2, SIM2, SINHCAF, SIRPA, SIX1, SIX2, SKA1, SKA3, SKP2, SLAIN1, SLC12A2, SLC16A13, SLC16A7, SLC17A5, SLC1A1, SLC1A2, SLC1A4, SLC1A5, SLC25A20, SLC25A23, SLC25A4, SLC26A7, SLC26A9, SLC28A2, SLC28A3, SLC29A1, SLC2A1, SLC2A10, SLC2A12, SLC2A4, SLC2A9, SLC37A1, SLC37A2, SLC38A11, SLC39A14, SLC39A2, SLC39A6, SLC3A2, SLC40A1, SLC41A2, SLC43A1, SLC44A3, SLC44A4, SLC44A5, SLC49A3, SLC4A11, SLC4A2, SLC4A4, SLC52A1, SLC5A5, SLC60A1, SLC6A15, SLC6A19, SLC6A8, SLC7A11, SLC7A2, SLC7A5, SLC9A2, SLC9A3, SLC9A4, SLCO2A1, SLCO3A1, SLIT3, SLITRK6, SMAD9, SMC2, SMC4, SMIM14, SMIM22, SMIM24, SMIM38, SMOC2, SMPD3, SMPDL3B, SNAI2, SNAPC1, SNPH, SNRPB, SNRPD2, SNRPF, SNRPG, SNTB1, SNX10, SOBP, SOCS1, SOCS2, SOD3, SORBS1, SORBS2, SORT1, SOST, SOWAHA, SOWAHC, SOX15, SOX2, SOX7, SP5, SPACA4, SPAG5, SPARC, SPARCL1, SPATA13, SPATA6, SPC24, SPC25, SPDEF, SPHK1, SPINDOC, SPINK1, SPNS2, SPP1, SPRR1A, SPRR1B, SPRR2A, SPRR2B, SPRR2D, SPRR2E, SPRR2F, SPRR2G, SPRR3, SPRR4, SPRY1, SPTBN1, SPTBN2, SPTSSB, SQLE, SRD5A1, SREBF1, SRRM3, SST, SSTR1, ST6GAL1, ST6GALNAC1, ST6GALNAC2, STARD10, STARD13, STAT1, STC2, STEAP1, STIL, STK39, STMN1, STMN2, STON2, STRA6, STS, STUM, STX12, STX19, STX6, STXBP6, SUCLG2, SULF1, SULF2, SULT1B1, SULT1C2, SULT2A1, SULT2B1, SVIP, SYBU, SYNE1, SYNJ2BP, SYNM, SYNPO2, SYT13, SYT7, SYTL2, SYTL5, TACC1, TACC3, TACR2, TACSTD2, TAGLN, TAP1, TAP2, TBC1D14, TBC1D2, TBX1, TCEA3, TCEAL2, TCF19, TCHH, TCIM, TCN1, TCOF1, TEAD4, TEDC2, TEK, TENM2, TENT5A, TENT5C, TESC, TFAP2A, TFAP2C, TFF1, TFF2, TFF3, TFR2, TFRC, TGFA, TGFB1, TGFBI, TGFBR2, TGFBR3, TGM1, THBD, THBS2, THOC3, THRA, THRB, THSD1, THY1, TIAM1, TICRR, TIMELESS, TIMP4, TINCR, TJP3, TK1, TKT, TLCD4, TLE2, TLR2, TM4SF19, TM4SF4, TM4SF5, TM7SF2, TM9SF3, TMC4, TMC5, TMED6, TMEM100, TMEM125, TMEM132A, TMEM151A, TMEM154, TMEM158, TMEM171, TMEM220, TMEM237, TMEM252, TMEM37, TMEM38A, TMEM40, TMEM45A, TMEM45B, TMEM47, TMEM79, TMEM8B, TMEM92, TMEM98, TMOD1, TMPRSS11A, TMPRSS11D, TMPRSS11E, TMPRSS13, TMPRSS2, TMPRSS3, TMSB10, TMT1A, TMTC3, TNC, TNFAIP2, TNFAIP3, TNFAIP6, TNFRSF18, TNFRSF25, TNFSF10, TNFSF13, TNFSF9, TNIK, TNNC1, TNNT1, TNS1, TNS2, TNS3, TNS4, TNXB, TOMM40, TONSL, TOP1MT, TOP2A, TOP6BL, TOPBP1, TOR4A, TOX, TOX3, TP53AIP1, TP53INP2, TP63, TP73, TPBG, TPI1, TPM1, TPPP, TPSAB1, TPSB2, TPX2, TRAK1, TREM2, TRIB3, TRIM2, TRIM29, TRIM31, TRIM36, TRIM50, TRIM59, TRIM7, TRIP13, TRIP6, TRMT112, TRNP1, TROAP, TRPV4, TSC22D3, TSPAN1, TSPAN12, TSPAN15, TSPAN8, TSPYL4, TTC38, TTC39A, TTK, TTLL7, TTR, TTYH3, TUBA1B, TUBA1C, TUBA4A, TUBB, TUBB6, TUSC3, TWIST1, TXN, TXNIP, TYMP, TYMS, TYROBP, UBE2C, UBE2L6, UBE2S, UBE2T, UBL3, UBXN10, UCHL1, UCN2, UGT2B15, UHRF1, ULBP2, UNC13B, UNC5CL, UPP1, UPRT, USH1C, USP18, USP53, USP54, VANGL2, VCAN, VEGFD, VILL, VIP, VSIG1, VSIG2, VSNL1, VSTM2L, VWA2, VWA5A, VWA7, VWF, WARS1, WASF1, WDHD1, WDR53, WDR54, WDR62, WDR72, WFDC5, WFS1, WIPF3, WLS, WNK4, WNT10A, WNT3A, WNT5A, WNT7B, WWC1, XBP1, XDH, XK, XPNPEP2, XPOT, XPR1, XRCC2, XXYLT1, YDJC, YEATS2, YIF1B, YWHAG, YWHAZ, ZBED2, ZBED3, ZBTB16, ZC3H12A, ZC4H2, ZDHHC11B, ZG16B, ZHX3, ZIC2, ZMAT1, ZNF185, ZNF367, ZNF385A, ZNF385B, ZNF469, ZNF69, ZNF750, ZNF91, ZP3, ZWILCH, ZWINT
Column: DataSheet7.csv--Gene

Paper: PMC12325208 (part 1 of 2)
